Source: Rummagene, which extracts columns of genes from supplementary tables. Genes are given as human symbols even where the study used another organism, and not in the table's order.

Genes (32): UBE2NL UBE2L3 UBE2D1 UBE2Q2 UBE2I UBE2N UBE2T UBE2U UBE2Q1 UBE2F UBE2O UBE2J1 BIRC6 UBE2J2 UBE2C UBE2R2 UBE2D3 UBE2S UBE2G2 UBE2K UBE2H UBE2D4 UBE2E1 UBE2W UBE2G1 CDC34 UBE2A UBE2L6 UBE2M UBE2B UBE2D2 UBE2Z
Column: molce-41-3-168.nxml--Name
Caption: factors for human diseases including neurodegenerative disorders, chromosome instability syndromes, immunological disorders and cancer (**Table 1**)  Pathological roles of E2s in human diseasesUBE2AUBE2BUBE2CUBE2D1UBE2D2UBE2D3UBE2D4UBE2E1UBE2E2 UBE2E3UBE2FUBE2G1UBE2G2UBE2HUBE2IUBE2J1UBE2J2UBE2KUBE2L3UBE2L6UBE2MUBE2NUBE2NLUBE2OUBE2Q1UBE2Q2UBE2QLUBE2R1UBE2R2UBE2SUBE2TUBE2UUBE2WUBE2ZBIRC6

Paper: PMC5881090
